Source: Rummagene, which extracts columns of genes from supplementary tables. Genes are given as human symbols even where the study used another organism, and not in the table's order.

Genes (5): CASP3, CCND1, CTNNB1, AKT1, EGFR
Column: fmed-11-1454776.nxml-Table_3-Gene

Paper: PMC11443508
